Source: Rummagene, which extracts columns of genes from supplementary tables. Genes are given as human symbols even where the study used another organism, and not in the table's order.

Genes (60): CXCL5, SEMA3C, BDNF, COL1A1, COL1A2, PSEN1, FN1, CCL5, CDH1, FGF13, MFNG, TGM2, IL34, TGFB1, ICAM1, MMP7, FGF2, VCAN, SEMA4F, PKM, OSM, CAMP, GNAI2, TGFA, CCL2, CD70, NCAM1, CXCL1, EREG, IL15, HSP90AA1, LPL, THBS1, CXCL2, IL6, VEGFB, AFDN, PIGF, CXCL3, LAMC2, ANXA1, INHBB, PDGFC, SPP1, SPINK1, VEGFA, CCL7, VIM, TFPI, HGF, TNFSF10, HBEGF, MMP9, IFNG, LIF, IL1B, INHBA, JAG1, CXCL10, PDGFB
Column: Table2.xlsx-Fibroblast_immune_interactions-Ligand_ApprovedSymbol

Genes (60): CD9, ITGA3, ITGB2, SDC4, DRD4, FGFR1, CD151, CCR1, PRLR, CCR5, CSF1R, ITGA6, IFNGR2, SDC3, ITGAL, IL2RA, ADRB2, CCR3, IL2RG, CCR4, ACVR2A, CD27, TGFBR3, NRP2, CD82, IL1RAP, F3, FGFRL1, ROBO1, SORT1, FLT1, SDC2, CD44, ACVR1, NRP1, IL1R2, CCR2, IL6R, S1PR1, TNFRSF10B, CXCR3, IL6ST, ITGB4, GPC4, TGFBR2, S1PR3, EPHB3, ITGAM, NOTCH2, ENG, CXCR1, BEX3, CXCR2, IL2RB, EGFR, ITGAX, IL1R1, ITGB1, IL15RA, ACVR1B
Column: Table2.xlsx-Fibroblast_immune_interactions-Receptor_ApprovedSymbol

Genes (33): BDNF, CXCL2, INHBA, HBEGF, CCL2, IL1B, NRP2, EPHB3, NOTCH2, LIF, CXCL1, SDC4, TGFBR2, INHBB, IL34, CXCL3, CCL5, CCL7, CD44, LAMC2, IL15, ICAM1, IL6, EGFR, S1PR3, CD70, S1PR1, CXCL5, FGF2, FLT1, IFNGR2, TNFRSF10B, ROBO1
Column: Table2.xlsx-Fibroblast_immune_interactions-Fibroblasts

Genes (92): GNAI2, VCAN, ANXA1, VIM, IFNG, TFPI, CCR2, IL6R, SORT1, COL1A2, OSM, NCAM1, CDH1, ACVR1B, CD44, ITGB4, ITGAM, ACVR2A, ITGA6, CXCR1, IL1R1, AFDN, HGF, PSEN1, CAMP, IL2RG, IL15RA, PDGFB, SDC3, EREG, IL1RAP, SEMA3C, CSF1, TGFBR3, IL6, CXCR2, TGFA, DRD4, ICAM1, COL1A1, CD151, HBEGF, FGFR1, VEGFB, ITGB2, ACVR1, SPP1, ADRB2, MMP9, FGFRL1, CCR3, SPINK1, SDC4, GPC4, TGFB1, SEMA4F, MMP7, IL1R2, FN1, CD27, CCR4, ITGAL, ITGA3, IL6ST, FGF13, CCR5, IL2RB, LIF, F3, ITGB1, CXCR3, IL2RA, CXCL10, PIGF, CD9, LPL, ENG, PRLR, HSP90AA1, CD82, TNFSF10, VEGFA, ITGAX, MFNG, PKM, SDC2, CCR1, TGM2, THBS1, JAG1, BEX3, NRP1
Column: Table2.xlsx-Fibroblast_immune_interactions-Other_cell

Genes (141): CALM1, AGR2, ITGAM, AFDN, DRD4, NRP1, AMH, PDGFC, AREG, ACKR2, VEGFA, CCR5, SEMA3F, TNC, IFNA14, IFNA5, CAV1, IFNG, SEMA3A, IL1R2, IFNA17, TNFSF10, ITGA3, SPP1, CAMP, ACVR1, KNG1, NTRK2, VEGFC, CD9, NGFR, IFNA13, IFNA4, IFNA1, CCR1, ITGAX, ZP3, IL1RAP, ACKR1, TYRO3, ICAM1, EFNB2, CXCR1, IL6R, ITGA6, ERBB2, CXCR3, SDC1, IL6ST, ITGAL, FGF13, ITGB4, EFEMP1, ITGB1, SIRPA, IL7, IFNA10, IFNA2, CSF1R, VCAN, BTC, BCAN, COL17A1, PGF, ACVR2B, CCR4, CD44, AVPR2, ERBB4, GNAI2, IL2RG, BAMBI, CALM2, ITGA9, ACVR1B, IFNW1, IFNA16, EFNB1, IL1R1, VEGFB, ENG, NRG4, FLT1, CD40LG, CCR2, F3, EPGN, CCR3, EGF, IFNB1, BEX3, EPHB2, SORT1, CXCR2, KDR, VEGFD, NRP2, TGFA, SDC4, GPR75, UBA52, ERBB3, EGFR, SEMA3C, EREG, SEMA4F, FGL1, PLG, PIGF, SEMA3G, IFNA21, DDR1, ANXA1, IFNA7, L1CAM, HSP90AA1, SPINK1, ITGA2, TSLP, IFNA6, CALM3, CCR10, IL2RA, DCN, SEMA3B, HBEGF, EFNB3, XCR1, ADRB2, ITGB2, CD151, CD82, RET, TGFBR3, GPC1, ACKR4, IFNA8, PRLR, ITGAV, PDGFB, CDH1
Column: Table2.xlsx-Immune_cells_expression-Gene

Genes (297): INHBA, TIPE3, BTG3, TNK2, IRF2, STK17A, RFX5, FRMD4A, VASN, PTGES, PPP1R3C, BDKRB1, RAB8B, TNRC6B, TIFA, BIRC3, TFPI2, SLC41A2, NFKBIE, ZNRF1, NINJ1, NEDD9, SAMD4A, CFLAR, PLK3, HS3ST3B1, RRAD, STK4, PBX4, ACOX1, ELOA, LBH, NBPF12, PNRC1, LHFPL2, EMP2, IL1B, PIM3, TUFT1, PDE4DIP, TNIP1, NOTCH2, SQSTM1, IL6, SHFL, WTAP, BIRC2, TAB2, FAM117A, EPS8, TBX3, FLT1, GCNT1, NAV1, DLG1, WWC2, GBP2, STAT5A, PLK2, HOXA9, SQOR, AVPI1, SLC25A37, CDV3, GBP4, CPEB1, BID, WWC1, GBP1, SLC35G1, TANC1, SPSB1, ZNF217, CEP350, IKZF2, CDK6, MAGI1, SUSD6, HOXA10, CCL2, DRAM1, PRDM8, CD82, NR4A3, RIPK2, EPHB3, SLC39A14, ARHGAP31, TAP1, DBI, LIMK2, RASA2, TRAF5, CCL5, SAMTOR, ERN1, BICD1, LYPD3, HRCT1, TNFAIP2, RNF145, HIVEP2, CXCL2, RAB23, PPP1R12A, IFNGR2, NECAP2, FAM107B, NEXN, MSC, TRAF1, NUMB, BDNF, FAM110A, TRIM47, RIGI, CEMIP2, TNFAIP8, ARID5B, TGFA, POLR1G, TNFAIP3, CTSS, MAP3K5, TNIP3, RELB, SLC2A6, SMOX, MTSS2, PTPN2, GRAMD1A, NFKBIB, NFKBIA, EFR3B, NFKBIZ, TRAF3, GFPT2, NFKB2, JUNB, ESM1, HOXC9, FMNL3, ZBTB4, PTPRE, BCL2A1, MAST4, LMOD1, MCC, MINPP1, OTUD4, SPRY2, SOD2, NRP2, MYPOP, POU2F2, IL34, SLC2A1, IL4I1, SHB, VPS37C, B4GALT5, LRRC49, CXCL5, PCDH18, CYLD, MTSS1, MAFF, GATA2, BAG2, HBEGF, FHL2, SGTB, THAP2, SH3BP5, PPIF, SERPINB2, NAV3, GPR68, LRRC8C, COXFA4L3, MAGI3, SLC11A2, SOX9, RNF19B, CSF1, ATOH8, JADE1, RASSF8, PHACTR1, SEPTIN8, EGFR, CXCL8, ZC3H12A, PML, PPARD, RGS4, LAMC2, IRF1, RIN1, UGCG, TGFBR2, YPEL2, TNIP2, COL27A1, PID1, NKX3-1, TNFAIP1, IRX5, SAMD11, CCL7, ANKLE2, PIK3CD, FHOD1, BASP1, ICAM1, SRPK1, BTN2A2, ATP2B1, IFNAR2, GCH1, ERF, IFIH1, P3H2, SMAD3, GADD45A, CXCL1, IER3, SH3PXD2B, PTX3, SMAD9, AMPD3, ABR, KLF9, HECW2, TNFRSF10B, MT2A, LIF, CD44, RAP2C, MID1, FOSL2, AMIGO2, NUAK2, NFE2L2, MARCKSL1, UXS1, OSBPL3, FYN, DUSP6, STK38L, DVL1, SLC38A2, EREG, ZNF703, ARL4D, SDC4, TCF7L2, MYO10, IL32, LUM, PRDM1, APLF, EVA1A, NFKB1, IFNAR1, CXCL3, CHST2, RHOG, IL15, S1PR1, TRIM25, HOXC6, PANX1, WNT9A, C1QTNF1, SERPINB8, ITPR2, CLEC2D, TCIM, RNF24, HTR1F, AHNAK2, ITPR3, PSME2, ROBO1, FGF2, IL7R, CD83, TRIB1, NR2F2, S1PR3, CD70, TRIP10, PFKP, TMEM217, EHD1, FOXD1
Column: Table3.xlsx-DEG_ctrl-GeneName

Genes (218): PHACTR1, IL4I1, FYN, AMPD3, NFKBIB, ZNFX1, TNIP3, ATP2B1, NR4A3, POU2F2, FAM107B, CCL7, COXFA4L3, VPS37C, NR2F2, PNRC1, RNF19B, PTGES, GBP2, SLC39A14, TNFAIP8, WNT9A, HOXC6, SDC4, LBH, SLC38A2, CD82, P3H2, NAV3, TFPI2, TRAF1, APBA3, NKX3-1, SH3PXD2B, IFNAR2, CSF1, IL32, B4GALT5, SMOX, S1PR1, TRIM25, MSC, CD83, BIRC3, ERN1, SHB, TIFA, IRF2, TRIB1, CHST2, PCDH18, FAM110A, CTSS, DGKH, RNF24, CDK6, NFKB2, COL27A1, TGFA, TRAF3, RGS4, WWC1, ITPR3, SLC41A2, TRAF2, ARID5B, A4GALT, BDKRB1, SRPK1, HOXA9, RUNX1T1, IL1B, TNNC2, RAPH1, EPHB3, PLK3, BASP1, IFNGR2, NPAS2, NFKBIE, OTUD4, NUAK2, BAG2, TTN, BID, ZNF697, GADD45A, BIRC2, TRIP10, IFIH1, FMNL3, GPR68, KLF9, MT2A, NFKB1, ARHGAP31, STAT5A, BDNF, SPSB1, CHDH, JUNB, TIPE3, CCL2, RFX5, TAP1, SAMD11, NPR3, NRP2, MTSS1, CD70, ITPR2, CLDN1, SLC2A6, RASA2, PTPN12, C1QTNF1, RHOG, RTL10, ACOX1, SOX9, SUSD6, CDV3, IRF1, GBP1, LAMC2, GFPT2, TNIP2, DLG1, PPARD, NFKBIA, RASSF8, CXXC5, ZFHX4, TAPBP, MAGI1, SMAD9, CLEC2D, MAP3K5, SOX12, SAMD4A, PLK2, MEOX1, GBP4, RIN1, ENO3, DTX3L, EHD1, INHBA, PYGM, TNFAIP3, IRX5, WTAP, INHBB, CXCL5, MYBPC1, CXCL2, CANT1, DAXX, HBEGF, SSTR1, CASQ1, EGFR, BTN2A2, SLC25A37, HECW2, SQOR, ESM1, SMAD3, NFKBIZ, BCL2A1, RELB, KLF3, NINJ1, TRIM47, SOD2, IER3, CXCL8, PSME2, PML, SLC11A2, LIF, FOS, SERPINB8, ANKLE2, RIGI, SH3BP5, SQSTM1, RELA, MLLT6, MYO10, LRRC49, UXS1, PIM3, DRAM1, CFLAR, FRMD4A, LIMD2, CXCL1, SERPINB2, MYL11, NUP62, PIK3CD, HOXA10, TNFAIP2, PTX3, CXCL3, PDE4DIP, TANC1, CCL5, ID1, SPRY2, TNIP1, ZC3H12A, CYLD, ICAM1, IFNAR1, SLC2A1, VASN
Column: Table3.xlsx-DEG_PMM2-GeneName

Genes (156): SQOR, PLK3, TRIM25, ARHGAP31, WWC1, FRMD4A, ANKLE2, RNF24, EGFR, SMAD3, ITPR3, FYN, CHST2, SPSB1, TRIB1, CTSS, SDC4, CDV3, ERN1, BIRC3, UXS1, LAMC2, SLC39A14, KLF9, CXCL8, NFKBIZ, PIK3CD, TNIP1, PDE4DIP, TAP1, DLG1, SHB, SPRY2, CXCL1, IL4I1, B4GALT5, ICAM1, TRIM47, CYLD, NFKBIB, FAM107B, GBP4, RASA2, ITPR2, TNFAIP2, BCL2A1, ZC3H12A, SH3PXD2B, MYO10, SLC41A2, PLK2, RELB, CXCL2, LRRC49, ATP2B1, PSME2, PNRC1, NRP2, NINJ1, CLEC2D, PML, BIRC2, IFNGR2, GPR68, MTSS1, OTUD4, WTAP, BDKRB1, CCL7, TNFAIP8, RNF19B, COL27A1, TIFA, GADD45A, IFIH1, CSF1, IFNAR2, GFPT2, IRF2, JUNB, PTX3, C1QTNF1, PTGES, TNIP2, NFKB2, MSC, CDK6, CCL2, BASP1, FAM110A, IL32, NFKBIE, SLC2A6, SERPINB2, POU2F2, RIGI, HECW2, GBP1, TANC1, MT2A, BTN2A2, PIM3, CFLAR, AMPD3, SAMD4A, SUSD6, ESM1, SERPINB8, GBP2, SLC11A2, IER3, NAV3, BID, CXCL5, CD70, LIF, SRPK1, NKX3-1, FMNL3, TNIP3, IRF1, INHBA, RHOG, RASSF8, COXFA4L3, MAP3K5, NUAK2, NFKBIA, TFPI2, IL1B, STAT5A, TRIP10, CD82, HBEGF, SLC2A1, SLC25A37, CD83, NFKB1, EHD1, SMOX, CXCL3, DRAM1, RFX5, TGFA, TNFAIP3, PPARD, TRAF1, PHACTR1, TRAF3, CCL5, NR4A3, SQSTM1, VPS37C, IFNAR1, SOD2, P3H2
Column: Table3.xlsx-commonDEG_pos-ACOX1

Genes (22): HOXA10, WNT9A, HOXA9, S1PR1, EPHB3, ARID5B, RGS4, TIPE3, SAMD11, SH3BP5, BDNF, VASN, LBH, MAGI1, SOX9, PCDH18, NR2F2, IRX5, HOXC6, BAG2, SMAD9, RIN1
Column: Table3.xlsx-commonDEG_neg-SLC38A2

Genes (77): TNFAIP1, BTG3, PTPRE, MAST4, ROBO1, CEP350, NBPF12, NUMB, IKZF2, NEDD9, IL15, MCC, YPEL2, LRRC8C, MID1, NFE2L2, APLF, FGF2, GCH1, LHFPL2, ABR, TNFRSF10B, IL6, CEMIP2, SLC35G1, MARCKSL1, TBX3, MINPP1, ZNRF1, MYPOP, GRAMD1A, FAM117A, IL7R, EVA1A, IL34, LUM, ZNF217, PANX1, DBI, NECAP2, PID1, SGTB, S1PR3, TGFBR2, TCIM, RIPK2, RNF145, MAFF, HS3ST3B1, PBX4, THAP2, CD44, SAMTOR, LYPD3, ELOA, FLT1, NOTCH2, UGCG, WWC2, PPIF, TAB2, RAP2C, RRAD, FOSL2, HIVEP2, SHFL, DUSP6, HTR1F, TMEM217, EMP2, PRDM8, RAB8B, STK4, SEPTIN8, PTPN2, EREG, PRDM1
Column: Table3.xlsx-WT_exclusive_pos-AMIGO2

Genes (38): ARL4D, AVPI1, TNRC6B, POLR1G, FHL2, RAB23, TNK2, STK17A, PFKP, NAV1, MTSS2, DVL1, TUFT1, ZNF703, FHOD1, HRCT1, STK38L, PPP1R12A, MAGI3, FOXD1, NEXN, LMOD1, ZBTB4, ATOH8, GCNT1, OSBPL3, TRAF5, JADE1, CPEB1, EFR3B, EPS8, LIMK2, ERF, BICD1, GATA2, TCF7L2, AHNAK2, PPP1R3C
Column: Table3.xlsx-WT_exclusive_neg-HOXC9

Genes (27): TRAF2, CHDH, RELA, DGKH, DAXX, NPAS2, TTN, APBA3, NUP62, CLDN1, PTPN12, CANT1, TNNC2, RAPH1, MEOX1, MLLT6, TAPBP, DTX3L, MYBPC1, A4GALT, ENO3, PYGM, CASQ1, ZNFX1, KLF3, MYL11, ZNF697
Column: Table3.xlsx-PMM2_exclusive_pos-LIMD2

Genes (9): RUNX1T1, SOX12, RTL10, ID1, CXXC5, FOS, NPR3, INHBB, SSTR1
Column: Table3.xlsx-PMM2_exclusive_neg-ZFHX4

Paper: PMC12488661
